Paper: PMC5461536
Source: Rummagene, which extracts columns of genes from supplementary tables. Genes are given as human symbols even where the study used another organism, and not in the table's order.

Column: 10.1074_M116.065706_mcp.M116.065706-2.xlsx-Table_S1-Table_S1_Interactions_downloaded_from_HIPPIE
Caption: Supplemental Data
Genes (246): PEPD, TF, PSMB6, FCAR, MASP1, USP15, COL7A1, SLPI, NLRP1, PRSS1, SPOCK1, F10, DPYSL2, CASP1, SERPINB6, CFB, USP28, USP13, BCHE, DAG1, CTSD, C1S, CPN1, TIMP1, CASP2, CNDP1, PRCP, AGA, PLG, DPP10, CASP6, MUC1, PRSS2, GZMB, C2, CASP4, CPB2, USP25, SERPINA5, MMP1, MEP1A, APP, PROC, BACE1, CAD, CTSC, AMBP, PSMB2, PLAT, CTSB, STAMBP, TNFAIP3, SERPINE1, CTSL, BIRC6, F9, ADAM12, PRSS23, FURIN, OSGEP, KLK3, SERPINA1, MMP3, BIRC2, VWF, USP14, SCG5, ADAMTS4, TG, USP1, PSMA4, KNG1, ANPEP, AGT, HTRA2, PEBP1, PSMB8, KLK6, CASP14, KLKB1, ADAMTS1, MALT1, TFPI2, ENPEP, CFD, SERPINB8, CASP3, PRSS21, PSMA7, PSMB9, USP37, PSMB10, CMA1, APEH, SERPINA10, IGFBP5, PSMB4, NAIP, ATXN3, MEP1B, BIRC5, CAPN3, NDRG1, CSTB, F12, PSEN2, CELA1, MMP14, CASP7, MASP2, MMP26, CTSS, SERPINF2, XIAP, HGFAC, IDE, MMP8, TYSND1, CAST, PSMD7, PIDD1, USP21, TFRC, PSMB3, CASP10, CASP9, PRSS3, SUPT16H, UCHL3, BLMH, COPS6, SPINK1, ATG4C, MMP13, FSTL3, EIF3H, USP39, PSMA5, APLP2, CTSA, REN, CAPN1, USP12, USP7, MME, OTUB1, ABHD16A, PSMA6, CNDP2, CEL, SERPINB12, KLK2, CD74, PRG2, GGH, F11, C5, SERPINA4, CPA4, GZMA, FAP, USP49, MMP9, EIF3F, USP20, ADAM19, PAPPA, CST3, SERPINC1, PCSK6, TMPRSS2, PSMD14, PCSK7, CARD8, SERPINB2, DPEP1, NRDC, YOD1, PSEN1, PZP, COPS5, PSMB5, CLPP, SPINK7, ACHE, PSMB7, CTSG, PSMB1, PSMA3, MBTPS1, MMP12, IGFBP3, CFLAR, BIRC3, UCHL1, UQCRC2, UCHL5, BACE2, HGF, USP2, A2M, PRTN3, SERPINB9, LGMN, DPP4, CTSE, TIMP2, USP4, USP8, PCSK2, ST14, F7, ATG4B, USP11, MMP2, SENP1, CTSK, SHH, TPSB2, ELANE, C3, CES1, PSMA2, PARK7, BRCC3, USP5, KLK13, MST1, FST, F2, ACY1, SERPIND1, CASP8, BMP1, USP50, SERPINB13, PLAU, USP32, PCSK9, SERPINA3, PMPCB, PCSK1, CSTA, MMP7, DPYSL5, CTRC

Column: 10.1074_M116.065706_mcp.M116.065706-2.xlsx-Table_S1-Unnamed_1
Caption: Supplemental Data
Genes (339): SERPINB4, PAPPA2, LTF, PAPPA, CTRL, SPINT1, COPS5, PSMA8, UCHL3, MMP15, SERPINB2, USP51, SENP8, APP, MALT1, USP22, TINAGL1, MME, F9, SERPIND1, USP7, CTSL, BLMH, SERPINE2, PCSK9, SENP1, ELANE, QPCT, MST1, USP53, BIRC6, USP29, PROZ, CELA1, CARD8, MMP11, ZMPSTE24, FST, USP8, MMP2, USP19, PSEN2, ASNS, REN, ATXN3L, TFR2, C5, SUPT16H, PLG, ANPEP, CST3, OSGEP, APLP2, CTRC, BIRC5, SERPINB1, SENP6, TIMP1, PSMA4, HPN, CPN1, A2M, GMPS, OTUD7B, USP1, PCSK1, PIDD1, KLK5, CNDP2, F7, USP15, MMP12, MMP3, GZMA, PEPD, CASP2, MASP1, OTUB1, CASP7, PLAU, FCAR, PITRM1, SERPINB6, CLPP, SPOCK1, USP6, MMP9, CD74, ADAMTS5, CTSS, CPB2, TMPRSS11D, DPEP1, LGMN, ATXN3, USP46, CAPN3, BIRC2, ABHD17A, CASP1, CTSA, SERPINA10, ASPRV1, USP33, TIMP2, SERPINB9, CNDP1, USP44, FSTL1, CTSK, USP4, SERPINA5, PSMB4, PSMB5, PRG2, C4B, PROC, DPYSL3, STAMBPL1, OTUB2, PSMD7, IDE, PCSK7, MMP26, DPYSL4, PSMA2, CTSD, HM13, TF, TFPI2, KLK6, YOD1, MEP1B, NLRP1, ADAM17, C3, PSMB7, XIAP, ACE2, MUC1, IGFBP6, DPYSL5, HGFAC, PREP, TFRC, IGFBP1, PSMB6, PCSK2, ADAM8, UQCRC1, AGA, CAST, SERPINA4, HRG, USP13, CYLD, PSMA6, CASP6, CTSF, MASP2, CFLAR, KLK2, APEH, PSMB3, CSTA, SERPINC1, TNFAIP3, PRSS1, LONP1, USP11, KLKB1, SERPINA3, CASP9, MMP25, PCSK1N, ACHE, DAG1, SERPINE1, SLPI, ST14, F2, CFB, CASP8, MEST, NRDC, LXN, IGFBP5, STAMBP, PSMB9, MMP14, SPINK7, BCHE, CTSC, AGT, NAIP, PRSS2, TINAG, FAP, MMP7, ECE2, DPP10, F12, USP3, CASP3, KLK3, USP28, PSMB10, CSTB, SERPINB8, CST5, ADAMTS13, OTUD5, SENP3, PARK7, MMP10, IGFBP3, PSMB8, ENPEP, CASP4, CAPN10, AFG3L2, USP49, SERPINF2, USP39, TMPRSS15, BRCC3, KLK13, PRTN3, TYSND1, FSTL3, KLK1, GGH, USP48, AMBP, CTSB, MMP1, C1S, DPYSL2, CFD, COL7A1, UCHL5, AHSG, PEBP1, CFI, IGFBP2, USP5, MMP8, CMA1, F10, USP14, USP21, PI3, ATG4B, ADAM19, DPP4, CAD, PLAT, LPA, SPINK5, PSMA7, SERPINI1, BACE2, CASP14, MEP1A, UFSP2, USP20, CTSH, GZMB, ADAM12, VWF, COL6A3, CASP10, EIF3F, ESPL1, GATD1, SERPINB5, PSMA3, CTSG, ADAMTS1, ACY1, SPG7, TPSB2, HABP2, BAP1, USP32, CAPN1, HTRA1, SERPINB12, SHH, PSMB1, F11, NPEPPS, PMPCA, HP, EIF3H, USP9X, CTSE, PSMB2, USP2, HGF, CES1, USP25, CAPN2, DNPEP, FURIN, USP12, SERPINA1, KNG1, SPINT2, ACR, CRMP1, FOLH1, UCHL1, ADAMTS4, BIRC3, PRSS3, PZP, BACE1, NDRG1, COPS6, ATG4C, TG, MBTPS1, PSEN1, PSMA5, RECK, TIMP4, MMP17, DPYS, TFPI, PCSK6, USP37, TMPRSS2, PA2G4, HTRA2, SERPINB13, SPINK1, MMP13, PSMD14

Column: 10.1074_M116.065706_mcp.M116.065706-2.xlsx-Table_S2-Table_S2_Interactions_downloaded_from_BioGRID
Caption: Supplemental Data
Genes (118): SERPINB2, KLK2, USP46, ATXN3, AFG3L2, PSMA3, PSMA2, GATD1, CASP6, SLCO2B1, PEPD, SENP1, COPS6, CAPN2, USP3, TFPI, PFAS, USP53, SENP2, CTSA, PSMA5, CNDP1, BIRC3, CPB2, USP39, UCHL3, PSMB3, METAP2, TLL1, PSMB2, ASNS, PSMA4, OTUD5, CASP10, PSMA7, USP13, USP5, CD74, USP29, NPEPPS, SPINK6, USP7, DPP3, CAST, MEST, USP32, USP48, PIDD1, USP12, USP25, USP14, PSMB10, COPS5, CASP4, PPME1, USP11, SERPIND1, DPP7, USP19, ACY1, PRSS33, MMP12, PSMB6, QPCTL, CAPN1, PSMB8, SPG7, NLN, PSMB1, KLK7, USP15, EIF3H, USP8, CAPN10, PSMA8, ATG4C, APEH, CST2, CNDP2, DPYSL2, USP49, EIF3F, CTSD, PSMB7, UCHL5, BIRC2, OTUB1, USP10, PSMD14, LAP3, CTSB, PSMB4, PSMB5, OTUB2, USP34, USP4, UQCRC1, USP28, LAIR1, USP20, PSMD7, STAMBP, PSMA6, STAMBPL1, CASP8, SPINT2, USP21, PRSS23, SERPINA5, TIMP2, ABHD11, USP2, USP6, SERPINB9, KLK9, BRCC3, TASP1, USP1

Column: 10.1074_M116.065706_mcp.M116.065706-2.xlsx-Table_S2-Unnamed_1
Caption: Supplemental Data
Genes (121): STAMBP, USP33, UCHL1, OTUB1, DPP3, QPCT, SENP8, PSMA7, GDA, SERPINH1, USP4, CAST, AHSG, KIR2DS5, CASP8, PSMA8, NPEPPS, BLMH, PSMB3, CTSD, SERPINB4, USP20, GGH, USP39, TF, LONP1, USP14, HTRA2, PSMA2, LAIR1, XIAP, ABHD14A, PA2G4, USP13, TINAG, USP15, CSTB, USP21, IDE, PSMD7, CAPN1, PSMB2, PSMB6, PSMB9, CRMP1, PSMB8, PSMA4, GATD1, USP49, SCPEP1, EIF3H, USP7, OTUB2, KIR2DS1, APP, PSMB4, TINAGL1, ESPL1, SUPT16H, PSMA3, PARK7, SENP6, ATXN3, YOD1, PSMB1, PSMA6, SERPINA3, SERPINE2, USP8, COPS5, SERPINB5, PSMB7, KNG1, NDRG1, CASP9, COPS6, F7, USP19, DPYSL4, USP51, EIF3F, ASPRV1, USP12, SENP3, CNDP2, USP44, CTSB, USP11, ECE2, BIRC2, PEPD, CASP14, USP48, CSTA, GMPS, BRCC3, SERPINB12, CASP2, PSMB5, CTSA, PSMD14, CASP6, USP22, CYLD, ASNS, USP5, PFAS, UCHL5, PSMA5, UQCRC2, USP6, UCHL3, USP9X, BAP1, USP32, USP28, USP2, ATXN3L, MMP2, CASP7, FST

Column: 10.1074_M116.065706_mcp.M116.065706-2.xlsx-Table_S3-Unnamed_1
Caption: Supplemental Data
Genes (161): USP7, HABP2, MMP2, HPN, SPINT2, CASP8, ADAMTS1, HTRA2, CASP9, MMP9, OTUB1, MMP3, PLAU, MMP7, COL6A3, AGT, F9, PSEN1, PSMA7, CNDP1, SPARC, BIRC6, ABHD16A, PSMB10, KNG1, XIAP, CTSG, ADAMTS4, REG3A, NPEPPS, KLK6, MMP8, BACE2, PAPPA2, KLK1, MST1, PSMB3, PRSS3, MMP1, ADAM12, SERPINB4, IGFBP1, ELANE, SERPINB8, YME1L1, BCAN, DPYSL2, COL7A1, ADAMTS5, CEL, KLK13, EIF3F, ADAMTS13, IGFBP6, SERPINI1, GATD1, PSMB8, CFI, A2M, ENPEP, KLK2, MMP26, IGFBP4, PRCP, PSMA2, SERPINB2, CST5, IGFBP2, IGFBP3, F2, APP, F10, TF, PIDD1, HGFAC, IGFBP5, USP15, KLKB1, PSMB4, CAST, DPP4, MMP13, CASP4, CFD, CTSK, C2, TFR2, TIMP4, CAPN2, SERPINF2, MEP1B, SERPINB6, TINAGL1, PMPCA, SCG5, CTSL, PCSK1, CSTA, MUC1, CASP2, PSMD7, RECK, SERPINA3, SPOCK1, DPYSL5, PRG2, COPS6, TIMP1, SERPINB13, CTSC, SERPINA10, F11, PSMA3, CTSD, PSMB7, UQCRC2, SPINK1, UCHL1, LAIR1, CSTB, ST14, SERPINA1, PSMB6, CELA1, UFSP2, PZP, PAPPA, CASP6, PLG, PSMA5, CASP7, MASP1, CTSS, SPINT1, FURIN, SERPINB9, PSMA6, CTSF, HTRA1, PSMB2, CASP3, MMP10, CFLAR, SERPINA5, CTSB, BACE1, C3, LPA, CASP14, TFPI2, SERPINE1, PSEN2, PRTN3, MMP17, CPN1, PSMB5, BMP1, CTSE, MMP14, CASP1, KLK3

Column: 10.1074_M116.065706_mcp.M116.065706-2.xlsx-Table_S4-Table_S4_Interactions_between_proteases_and_inhibitors_found_in_HIPPIE_predicted_as_inhibition
Caption: Supplemental Data
Genes (48): CPB2, BIRC2, HTRA1, CASP3, CASP9, SERPINB12, CASP4, CTSB, SERPINC1, KLK3, CTRC, SERPINA4, F10, CSTA, KLK2, PRSS3, SERPINF2, MMP3, TIMP2, CSTB, COPS5, SERPINB8, CTSG, CASP7, TFPI2, KLK13, ELANE, PRSS2, XIAP, HTRA2, PLAU, SERPINA1, PROC, TMPRSS15, BIRC5, SPINK5, BIRC6, ADAMTS1, SPOCK1, CD74, SERPINA3, BIRC3, APP, PLG, SERPINB13, SERPINA5, ADAM19, F2

Column: 10.1074_M116.065706_mcp.M116.065706-2.xlsx-Table_S4-Unnamed_3
Caption: Supplemental Data
Genes (61): IDE, CASP4, USP11, USP53, F12, MMP2, KLK1, HTRA2, CTRC, TFPI, APP, HTRA1, BIRC6, PSEN1, PZP, F11, ADAMTS4, CAST, BIRC3, SERPINB6, SPINT2, CTRL, CTSD, SERPINF2, SPINK1, CASP2, SPOCK1, AMBP, BIRC5, KLK6, CTSF, HRG, SERPINB13, ABHD17A, CELA1, BLMH, CFD, SERPINB9, A2M, USP9X, USP19, SERPINB8, KLKB1, NAIP, PRTN3, SERPINA4, SERPINE2, UCHL1, SERPINB4, CASP8, NPEPPS, PRSS1, SERPINC1, PLG, SERPINA5, PSEN2, USP8, SERPINE1, SERPINA1, CASP1, UCHL5

Column: 10.1074_M116.065706_mcp.M116.065706-2.xlsx-Table_S7-Unnamed_2
Caption: Supplemental Data
Genes (56): SERPINA10, CSTA, SPINK7, SERPINB9, SERPINB12, SERPINB13, SPINT2, SERPINI1, BCAN, SERPINB8, SERPINC1, NAIP, CD74, SERPINA3, AHSG, SERPINA4, SPINT1, CD109, LXN, BIRC5, EPPIN, BIRC3, SERPINF2, PEBP1, SPINK5, TIMP4, PEBP4, CTSS, SERPINB7, SERPINB10, SPINK2, SERPINB2, CTSK, SPINK1, CTSV, SERPIND1, SERPINA5, SERPINA12, SERPINE2, SERPINB4, TFPI, SERPINB6, SERPINI2, RECK, SERPINH1, SERPINA1, PZP, SCG5, TIMP2, SERPINB1, CST6, SERPINE1, LILRA1, A2M, AMBP, APP

Column: 10.1074_M116.065706_mcp.M116.065706-2.xlsx-Table_S7-Unnamed_3
Caption: Supplemental Data
Genes (99): ADAMTS7, CTSH, CFI, KLK11, CELA2A, CELA3A, KLK13, KLK9, GZMA, BACE2, F10, CASP2, ADAM19, CFD, CPZ, KLK10, MMP28, CTSK, TMPRSS9, KLK6, HPN, ADAM8, KLK15, ADAMTS6, PRSS1, F2, CELA2B, MALT1, ADAM33, CTSV, ST14, ADAMTS12, ADAMTS5, HTRA3, PLG, CFB, CTRC, CASP4, CTSZ, HGFAC, GZMK, PRSS8, BMP1, TMPRSS11A, PRSS22, PRSS3, PROC, CTSW, PRSS55, ACR, TMPRSS5, KLKB1, F9, TMPRSS11E, F7, KLK7, CELA3B, TMPRSS11F, ADAMTS15, TMPRSS12, PRSS58, TMPRSS15, PLAU, TMPRSS11D, TPSB2, CTRL, MMP19, CTSO, C1S, ADAMTS8, HABP2, CTSS, PRSS27, CTSC, KLK5, CTSL, CASP10, ADAMTS9, CASP8, HTRA1, CASP1, BLMH, F11, MMP14, ADAMTS1, PCSK4, TMPRSS2, GZMB, F12, TMPRSS6, MMP2, ADAM9, PCSK1, CTRB2, PRSS23, CAPN2, PRSS21, TYSND1, MASP2
